Paper: PMC6470208 (part 3 of 8)
Gene lists read by software from the paper's tables and supplementary files (Rummagene). Names were converted to human gene symbols, whatever the organism studied; row order is not kept.

Column: 41598_2019_42485_MOESM3_ESM.xlsx-Table_S5_xlsx-Unnamed_8
Caption: (http://www.informatics.jax.org/downloads/reports/index.html). More detailed information on these homologous genes can be found in Supplementary Dataset **3**  Dataset 2
Genes (1433): CXCL13 PPIB SLC25A4 ANXA5 TPRKB VMA12 SMIM20 TXN CCNL1 CEACAM1 ATP4A SERPINF2 PROK1 HERPUD1 MFSD1 RNF10 ABHD1 CHORDC1 CCDC107 RPS3 LAPTM5 RAB11B TCN2 EGR1 HNRNPAB PENK LRP10 MCM6 CCND1 RPS15 SPINT2 CD55 SWI5 GOT1 MPEG1 CTNNA1 PSMG4 SEC11C RCN3 SREBF1 HACL1 KNL1 LDHA RPL36A BMAL1 NHERF1 EEF2 THRSP TIMM17B FAH TOMM20 C1QB XYLB ENPEP MPP1 PPBP MEP1A PPP1R9A ZYX AIP CSTB GPC3 NDUFV1 FOLH1 SYPL1 RBM25 PER3 RPL23A RPL24 OSBPL9 SRRM2 MIF GPR82 CNN2 EMCN PKM RPL18A MPC1 PRODH WDR74 NANS PEBP1 RPL27A LGALS1 POLR3E AGPAT2 RPLP2 ACLY GATM CLCA1 MDH2 EMP1 NDUFS1 BAG1 SCEL SLC51A SLC6A19 SNN FMO1 RPLP0 SLC16A2 ALDH8A1 ARF1 MFSD2A CPT1A NME3 HEXB RPLP1 PHB1 LITAF PLIN2 ITGB6 SGK2 ID3 ACOT12 MKNK2 THNSL2 SLC22A13 TPT1 HMOX1 LAPTM4B COX5B PIM3 NDUFA6 HEXA NDUFV3 STX18 LOXL4 SCG2 RANGAP1 RAB18 WNK1 APOC3 ADGRB3 HADHB LYPLAL1 GGT1 DCN CFI ACOT2 IL2RG FNTA PICALM NDUFB11 SERPINA6 F2R COMT ACSL5 ACADL DCAF11 RPL35 SET RACK1 QDPR IGF1 RPL21 CD72 PLS3 NES TMEM45B ALAS1 ARL6IP1 CLDN12 PCCB HMGCR RGCC PLK3 CISD1 SLC9A4 FABP3 ATP6AP2 KYNU DOCK10 SMDT1 MEP1B CHCHD10 VDAC1 ABCG2 APEH DPP7 NPAS2 RHOBTB1 DNAJC12 COX7A1 LPL COASY ACTR3 ATP1A1 HAVCR1 ACKR3 ANO3 PRNP COX5A UQCR10 SLC2A1 SLC22A6 ADGRE1 SLC25A10 VDAC3 SELENOW ANXA2 GBP4 AQP3 APOM KRTCAP2 ALDH1A1 FOLR1 ATP5MG H4C3 GIMAP7 UQCRFS1 HIGD1C C1QBP RNF24 RPS23 WWP1 DDC COX8A ATP6V1A LCP1 DTNBP1 CRIP2 POLD2 RBP1 NCEH1 CAVIN2 APOO RPS27L ATP5PF CLDN8 AASS AK4 POLR2M SQSTM1 EIF3K PI4KA GLYAT CLTA FBLN5 PEF1 PRSS8 ASCC1 STARD7 CTBP1 COX19 RPL4 SLC25A5 SSR3 TCF21 RPS6 TYROBP SMPDL3A SLC34A1 MRPL23 GUCA2B ANGPTL4 SPTLC3 CITED2 TIMM17A FGG NPY1R HTRA1 WNK4 GLB1L2 MGAT4B ACAD11 ALOX5AP TLE5 RNF222 FZD4 CTSH CUBN EIF3I GNG11 H2BC13 TMEM100 DEFB126 CRIP1 IL7R ACSS1 CIDEB SRGN PDE3B GSTK1 TREH PTMA VKORC1 CTNNB1 ARPC2 LPIN1 STING1 RPL8 SLC4A4 MPC2 RPS21 TOMM6 STIP1 GSTT1 PSMC3 GCLM PLAC8 ESRRB PPARGC1A AIF1L CYBB BAX RETN SELENBP1 MGLL REXO2 NR1I4 TMBIM4 AACS PIPOX TPM4 TMEM150A LMAN2L COX6B1 PLEKHB2 GPX1 AADAT P2RY10 FXYD4 PCOLCE2 S100A6 UQCRB NDUFC2 MGRN1 EIF5 HOXB7 HSPE1 CD14 INMT CAT HAAO KRTAP5-1 MRPL38 FAM20C CD164 CALM1 H3-3B PTPRF PCK1 BCKDHA BANK1 RABGGTB HNF4A ZBTB16 BDH1 SAT1 PDK4 ASPA BSG GPX4 CCL11 SNX7 NUDT8 PDZK1IP1 ACSM3 PLAG1 GDPD3 SOSTDC1 NR1H4 HNRNPUL1 C1QTNF3 RPL11 GJB1 SMARCA2 TMA7 BEX4 CRYAB ITM2B PGK1 MTCH1 SERPINH1 CHST2 RPS9 PSMD13 CDA CAV1 HEBP1 CFL1 FKBP4 PPP1R14B BEX1 ACOX1 RPS13 TMEM174 TMEM256 CTDSP1 GJB2 PHYH GAS2 ITGA6 HINT1 EZR RHBG HP1BP3 CS GSTZ1 SERF2 IGFBP3 TSPAN14 XBP1 UGP2 MKRN2OS RNF181 SLC22A23 YWHAE NAPEPLD EIF4A2 KYAT1 COX7C HSPA1B RPL37A DYNLL2 SLC29A3 SUSD2 EHHADH SDHC CRELD2 SLC22A5 RPS15A TMEM37 STAR ALDH3A2 OPLAH COX6C PRODH2 UMOD GOLM1 PIRT CELA1 CNDP2 DAZAP2 RPS24 CLCN3 SNRPD2 SPP1 FABP4 ATP6V1H DAB2 DBP ABCC4 AP1S1 VDAC2 PNP ESM1 ASS1 HSP90B1 ESAM DDT RPL9 SLC16A1 DEGS2 HMGCS1 HAPLN1 UBE2V1 MYD88 CD81 GLB1 ARL3 IMPDH2 RPL26 RPL36AL RPL13 ITGB8 FDX1 KLHL9 UCP1 RPL10 DDX3X GNS CMBL CCL19 TNFSF8 ALDOA PLAU TMSB10 PAPSS1 SLC26A4 PPP1R1A ARG2 MIOX CLCNKB NDUFC1 TRPC4 DUSP6 CYC1 NPL CHGB SOD2 SLC7A13 TBCA NPM1 DVL1 SLC9A8 ACY1 ASL ABCC3 SSR4 RPS18 FXYD2 DNAJB9 SCP2 LY86 ATP6V1E1 RPS5 SCOC NUDT10 AAMP GSPT1 DAO NAT2 RPS8 POLR2F VIL1 GPX6 EGF PSME2 HECTD1 CFD ALDH9A1 NDUFB10 SDHB CD74 TRAP1 FAM81A VPS28 SLC5A10 HADH SLC1A1 PRPF8 TFB2M DAD1 ETV3 ACAA2 MMD SLC38A4 DECR2 CALB1 MGP SELENOP MLF2 ECHS1 MS4A1 H2BC9 GNG12 PRM3 UGT3A1 HDC EIF3B BTG1 TANGO2 MLXIPL MCM7 SLC23A3 NFIL3 RPS10 SLC7A7 TXNDC5 PPP2CA AGT ELOVL5 PTPN1 MDH1 PLPP3 ACADM SIGIRR TMEM176A PGRMC1 AHCYL1 MCL1 ATP5MK RPS27A RNF169 NDUFB5 GUSB RPL23 UQCC2 SLPI MS4A7 ATRAID RPL13A NDUFB7 SLC2A5 SAMM50 KHK RPL15 CLCNKA DEFB129 JCHAIN C3 AGPS ANXA3 HNF1B NDRG1 USP2 SNTB1 HSD17B14 DNAJA1 CYBA GPM6A ASPN CDO1 CORO1A ATP5PO H2BC21 AZGP1 PPP2R1A CCL5 EMP3 CYP7B1 PIGQ MBNL1 CYP24A1 KLK1 LAMTOR4 NUS1 UGT3A2 S100G NR4A1 ATP5F1D ATP6V1B2 UQCRC2 SLC13A1 CLTRN KLHDC2 RPS12 PLIN4 FYB1 ADIPOQ SLC22A1 RABAC1 INSL6 PDZK1 EEF1G NUAK1 KLRD1 CLDN2 LGALS3BP CTNNAL1 LCN2 NUPR1 COA6 GSTA3 CAMK2N1 TALDO1 ATP5PB GIMAP4 RBM3 ATP1B3 AQP1 SLC38A3 STARD4 SLC6A18 GLYCTK NAPSA GAPDH NRBP2 RPL36 CDC50B FLNB CKS2 GLUL TMT1B PECR COQ8A TMSB4X DDX17 HMGN1 BLVRA PVALB SGK1 RPS17 MTX1 RPS19 DGCR2 CACYBP UROC1 SEC14L1 CCR2 PRG2 DDX39A MRPL42 BSCL2 EIF5A ARHGDIA WNT2 ABCD3 DCDC2 KLF9 ARHGEF3 IDH1 SLC17A2 HPD PGAM1 NCKAP1 PCOLCE MGST3 SLC34A2 WFDC2 SLC3A1 RPS16 CD3D CPT2 SNAI2 PXMP2 NDUFA13 HSD11B1 SELENOS ATP5F1C CYB5B HSPD1 RPL12 RPL7 HOXD8 ROMO1 CIAO2A MED28 ATP5MC3 CD79B GSTA1 POR C1QC ETHE1 GSTM5 ZFYVE21 TMEM184B RPS4X CBR3 ARSB CCN1 SKP1 BHMT IGFBP7 CD9 FKBP8 IGFALS CTSL CITED1 SPP2 PPIA SCARB1 DGAT2 ACTG1 SRSF5 FAABTP HSD3B1 UROD FERMT1 CASP4 CDKL1 DDRGK1 IER3 LDHB EVI5 ERP29 ATP5F1E ALPL CD36 GLRX5 CSDE1 SH3BGRL3 CD22 PNPLA2 DYNC1I2 MDK NIPSNAP1 CLPP OAT EI24 ST13 ALDH2 PCBP2 SF1 BNIP3 RPSA SLC5A8 C12orf57 NDUFA7 RPL3 KCNJ16 LMAN2 SP110 GSTT2 NME2 CCL28 BGN CD53 SOCS2 MRPL50 ODC1 HMGN5 ENPP5 RBBP7 OMD IL1B DOCK11 HSP90AB1 GCNT1 SLC10A2 COQ7 SHC1 PHB2 RNASE4 SEC14L3 PSAP HIBADH TRIM7 TLDC2 NOX4 PSME1 ACAT2 ANAPC5 OSMR GOLM2 MRPS6 NEDD8 IGF2 RPL19 STAP1 RRAS FAU SAE1 SLC6A8 TUFM CYP2E1 RPL35A SPARC ADCK1 ADH1A PDCD5 BICC1 ENTPD4 MIA2 SUCLA2 TAF10 ARHGDIB PEPD CCN2 ENPP2 KNG1 DYNLL1 CBR1 CD3G LRRC19 SLC17A3 PAPSS2 PPP4C L2HGDH TMED3 ALKAL2 OGDH RPL7A RPL34 RGS2 TIMM8B TMEM147 PIGR IFITM3 RPS11 NDUFA2 SLC7A9 IGFBP4 UBE2G2 VIM ADAMTS1 TKT ATP5MF ACTN4 SEC11A FBP2 PPP1R11 CDKN1C LRP2 KCNJ15 ALB PROC RPL22 TOMM5 SCD CLDN1 YPEL2 EIF4H ECI1 TMEM123 H6PD SLC4A11 CD79A HINT2 TIMCC IVNS1ABP SLC25A30 CYB5A CST3 NCCRP1 CHGA SNRPE GABARAP SLC16A14 CIAO2B ARL9 ERO1A SLC37A4 VAMP8 SQLE PLSCR2 KL KLF10 GRSF1 CEBPA FASN ERRFI1 LRRC58 SCARF2 SUCLG2 PTP4A2 TRIB2 XPNPEP1 FADS1 ID2 PSMB7 NPM3 PARK7 H2BC11 IVD GRN SHISA5 PFN1 GAS6 TGFBI ARPC5 GSTA4 ENPP6 ITIH2 DBI STC1 NEU1 MGST1 UBD MRPS34 TXNIP PDIA6 CTH ATP6V0C CASP12 NDUFS6 PRDX5 BTF3 CTSZ UCK1 UAP1L1 AADAC RPL37 RASL11B G6PC1 SLC5A2 ATP6V0D1 GSTA2 EEF1B2 GHITM LAMTOR5 TMEM14C RPS29 SOD1 S100A11 SNAP23 NUAK2 FBP1 ATP1B1 CPN1 RPS7 CTSD CLDN10 IFI30 ACSM1 ABCA3 LAMP2 PRKAR1A CASP1 CCNI EPHX1 PDIA3 NPY MRPS26 SLC22A8 PDPN CD48 TIMP3 RDH12 PANK1 OLFML1 EPHX2 GSTM1 SLC6A6 SLC47A1 TIMM50 PRLR CDC37 HMGCS2 GHR LUZP2 ATP5MC2 PLEK CSRP2 RHOD ETFB HSPB1 GRAMD1B ATP5IF1 TUBA1B AMN SERPINE2 CD63 CLK1 TMBIM6 ACY3 VCAM1 APOE SUCLG1 SLC16A13 HSP90AA1 HNRNPK GC GFER SLC34A3 POLR2K MSMO1 LAPTM4A STT3B CD52 CLU GSN PSMD8 GMPR PABPC1 CAPG ACADS BSDC1 DCXR TINAG ATP5PD GTF2F2 UBC LACTB2 PTH1R RAB6A DOCK2 MOGAT1 SLC67A1 MRPS18B SLC17A1 ST6GALNAC2 IDH3G FARSB FKBP5 SLAMF7 PTGR3 PLEKHB1 CALR WSB2 EMC10 TMEM176B BUB1 APOBEC1 DNASE1 MPV17L SSR2 ESYT1 RTN1 LY6S CKB FABP1 IGFBP1 SLC19A1 EVC PSMB3 HGD CD24 GCSH TMEM208 MAN1B1 MSRB1 ATP5F1B EGFL6 IFITM2 BDH2 PSMB5 APLP2 PSMA4 RETSAT RNF145 ETFA MRPL12 MRPS33 RPS28 F13B SLC22A12 SLC22A7 NAT8 TMEM52B DPEP1 GRHPR TPI1 MAF1 C1QTNF12 PCNP NDUFB9 RPS25 PUM1 ACAT1 RAB3IP RHEB MTHFD1 DECR1 COTL1 NDUFA11 STARD10 LRPAP1 CD84 PSMB6 NUDT4 PHLDB2 PTER SLC12A3 SYPL2 PTPN22 UPP2 NDUFA5 PDSS1 PKD2 MRPL33 ZFP36L1 RARRES2 CLPX LY6E AMFR MSRA KCNK1 SLC46A3 PRDX4 CORO1B UQCR11 RPL39 COA3 CYP11B1 TNS1 USP20 IRF4 CP CSAD GPX3 CD44 RPL38 HSPA8 NDUFA10 HSD17B4 ISCU ARHGAP24 RPL41 DHRS4 SCIN ECH1 ATP11A RPS20 SNX17 NADK SERPING1 LIMS2 TMED9 TMX1 PROM1 HIGD2A ACTB SLC25A39 APOC1 DDX5 NDUFA8 SLC35B1 FCGRT FNBP1L GALNT11 RSRP1 NDUFS7 SOD3 RPL6 CHCHD2 ACADVL ALAD SAR1B RPL22L1 VNN1 RCAN1 RPL10A HYKK KLHL6 PON2 MAN2B1 TUBA4A IFI44 ECSIT RPL28 NDUFS3 PACSIN2 CLEC12A PCBD1 RPS26 LY6D CRYL1 ACOT1 COXFA4 ATP5F1A VCAN PCBP1 FARS2 HPSE HYOU1 SLC22A2 PTPRC GSTM2 TTC36 NDUFB8 P4HB HADHA CDH1 TBCB GNG5 AKR1A1 WDR45B MYH11 RGL1 CIART ATP6V1F ALDH4A1 HLF CHRDL1 CHST7 NR1D1 MECR CALML4 SLC30A9 HSPA1A SLC25A20 FGF1 SLC25A3 SHCBP1 ATP5MC1 CCPG1 ENKUR ALDH1A2 UQCRC1 NDUFV2 NUDT19 S100A1 NDUFS2 ZFP36 CRY1 PEX16 OAZ1 CDH16 VCP SLC25A11 OLFM4 ALDOB NDUFA1 IFI27 NT5E SLC5A3 RPS14 PCDH17 NOP10 DNAJC7 NIT1 EEF1A1 EIF1 HPN LAMP1 SLC2A2 TSC22D1 SFXN1 SLC13A3 FCRL5 IDH3B LAP3 SLC3A2 TMEM47 ZMPSTE24 DEFB1 BMP15 COX6A1 MZB1 YWHAB COX7A2L NSFL1C ACO2 CYP4B1 YWHAQ GLUD1 RENBP SDHD COX4I1 H1-2 PPARA RIDA PHPT1 GCLC CD2AP CRYZ UGT1A10 UBL5 DUSP1 SLC27A2 PPA2 COX7A2 VPS33B FUT9 MFGE8 CDKN2C GSTO1 TACSTD2 MAT2A ACOT13 CCS KRTAP10-4 CCDC149 SDHA JTB TMEM106A PINK1 SULT1C2 RPL32 OXCT1 PYHIN1 SLAMF6 MKI67 BRK1 CSF1R RPL14 EFCAB14 NDUFA9 ABHD14B MRPL14 NACA SEPHS2 TCEAL9 MAPK14 IGFBP5 PREB CFAP210 RNPEPL1 CCL8 UBL3 CIDEA NME1 RPL18 RPL5 VEGFD TCP1 FGB BPNT1 CIB1 TUBB B2M MANF LGALS3 ADCY10 UQCRH PLD4 SYTL3 HNRNPU GCDH SF3B5 NCKAP1L EFHD1 NFKBIA UBA52 LGMN GSTP1 DDA1 APOB NIT2 ANGPTL3 CD68 SCGB1C1 ME1 ASPDH HSPH1 CDHR5 FTH1 HSPA5 IFNL3 RPL27 GABARAPL1 DEGS1 RHOB GABRB3 SLC5A12 AGRN H2AC20 HAO2 CTSB MIEN1 LDHD CLDN16 PSMC2 CTDSP2 EIF3F PTGES3 DBF4 RPS27 CHDH SORD CRIM1 PDHA1 UPP1 AQP2 ALKBH5 GRINA CD2 PLTP TTR PAH CXCL10 FAM107A CST7 CTSS ERICH4 PSMB9 FHL1 CMTM6 SLC12A1 RPL17

Column: 41598_2019_42485_MOESM3_ESM.xlsx-Table_S5_xlsx-Unnamed_10
Caption: (http://www.informatics.jax.org/downloads/reports/index.html). More detailed information on these homologous genes can be found in Supplementary Dataset **3**  Dataset 2
Genes (1576): AKAP14 NDUFAF2 ANGPTL7 OOSP1 FMNL2 BMP5 IER3 ORM1 RANBP9 RPL15 B4GALT6 P3H3 MRC1 KLK7 PGK1 TCAP DOK2 PITPNM1 ATP2A2 RSRC2 FIGNL1 LY6E ZFP36L1 VSIG2 RPP25 MRFAP1 DOK3 GSTA1 FST RBP2 CNST LYZL4 IL10RB CD93 ADRB2 THRSP IFI30 VTN NCKIPSD TMEM119 MYL7 UCP1 PFN1 BST2 KRTDAP MYOM2 PMP22 TEX11 CRYAA HSPA12B SLCO2B1 CKAP2 STEAP2 NOP56 GAB1 P2RY14 SCX CMYA5 CEBPD MAP3K6 VWF ISCU EPAS1 CIAO2A SCD SNRPE RGS9 KRT79 GNG8 SNAP47 JMJD6 NHLRC2 CXCL14 LGALS7 VKORC1 IRF7 MTHFD2 IL33 CFB LAMP3 LAMA1 DDIT4L APLNR USP43 TTLL6 NID2 ZC3H12D ITPKA CYP7B1 LY6D HMCN1 CYP4B1 LOX PKN3 COX4I2 ACTG2 CD3E ATP6V1G1 REEP1 RIBC1 WFDC12 RBP7 PLK3 HOXA7 RBPMS2 EBPL GMCL1 TRIM16 ADCY8 DCTD SFXN1 CLEC3B HMGB2 HEXA P2RY12 SRSF5 PHLDA3 RPL10A FHL1 CRCT1 CDR2 PTX3 H2AC15 CCN1 TNNI3 TGFB1 PSMD2 MBOAT1 TREM2 FAM110D RPLP0 HS3ST3A1 CAMP NDUFB4 PFKM GZMM RECK CLDN4 EEF1A1 KLHL3 TBCC TMOD4 ALOX12B ROCK1 RALGAPA2 NFKBIA NFYB TNS1 THBS3 F13A1 HCLS1 AMIGO2 DUSP8 KLF4 FASN RNASE6 SBNO2 NDUFA2 PIGQ ECM1 ACOXL BBOX1 SOX17 BDH2 LIPA C1QL2 PKP1 PLXNA2 ACTN1 CYP27A1 C12orf57 MFSD6L RPL7A CD177 BMF IMPDH1 ATP13A4 SMPDL3B CYP1B1 GPNMB GPRC6A RPL22L1 FERMT3 NPR3 TUBB4A CCDC184 YWHAH TBCA PPP1R15A SLC31A1 HYOU1 MKRN1 SPIRE2 LCE1B SFTPB COL16A1 RGCC PICALM NCBP1 CD37 NUAK2 PRR3 KRT14 HEYL ADH1A TCF21 PLN TCEAL1 ANKRD1 FXYD3 IGF2 SORD CD24 SIPA1L2 RGS5 KRT7 PSAPL1 CCDC181 TXNIP CDKN1A CXCL10 PLA2G1B CMTM4 RPS15 GPX4 PARD6G SNAI2 LRP11 FAM171A2 FBP2 PRXL2A GP2 CRISPLD2 ISL1 RASL11B EMP1 RPL32 MARVELD1 NMU FAN1 KCNJ2 RAC2 TUBB1 WSB1 SCEL SP140 F10 DNAJC17 DMBT1 MIER3 PCDHAC2 DLL1 CIBAR2 SBSN CYSRT1 TUBA4A ITGA3 RPS25 FEN1 TINAG BPIFA1 STAC2 TCEAL8 H2AC20 ODF1 EPS8 CTSE TMA7 TEX14 TPGS1 MMP12 TXNRD1 SCNN1G KRTAP17-1 CSF3R INMT DAW1 BEAN1 PNCK CCL7 REC114 NREP ODAD3 ZMPSTE24 MFSD2A PGRMC1 NT5DC2 NRN1 ZFP36 GYG1 MYL9 CLEC11A CYBA MYCT1 ESYT3 PIM3 HOXB7 RETREG2 GJB3 ECI2 TMEM64 CXCR3 TMEM205 RPS10 CLU RPS19 WNT2 S100G TMEM108 FABP5 MATN4 CCL19 LY6S LY6G6C H2AC13 MT4 COL6A1 IL4 LMO2 PRSS35 MYH6 HRC TIMP1 LIPH RASSF10 VAV1 MVD CIPC ENO3 LCE3E TMSB4X TET1 CDC42BPB TNFRSF17 COL1A2 CCDC33 ACAA2 NACA FAM162B ABHD4 LAMB2 MGST2 CCND1 SPTSSA HNRNPH1 SDCBP2 SCNN1A TIMP3 MCF2L RRP9 HPSE PKIA CYP8B1 PYGL MMP2 MXRA7 TMC5 CTRB1 GPX7 TFCP2L1 EHD1 CAPZA1 PCDHB3 RPL13A RPL34 TRMT61A RAMP2 TNNT2 GNPAT SPARC CMPK2 CTSB METTL24 HNRNPH2 RPRML LYL1 MYBPC2 B4GALT1 GDF15 TLR2 RPL26 BEX4 HHATL SGMS1 RPL22 FBXO2 PTPN18 PVALB SLC25A19 S100A10 SOD3 DRC2 GPR151 MS4A1 RPS7 ARHGDIG NPPA TPI1 SEMA3F IRF4 OLFML3 PRR15L MMD DPP7 PLCG2 IL2RG ID2 CLDN2 SCGB1C1 ACTC1 SLC23A2 TMEM123 PPP1R3C FSTL1 ELOF1 TNFAIP3 FHIT PER1 SLC26A4 PON1 VAPA LCE3A NRP1 NME2 GPIHBP1 UBE2A PRSS21 NHERF2 RASD2 PHPT1 MFAP4 CFAP45 CYB5A RSPH4A BMP3 ACTA1 CAMK2N2 SMTNL2 CD14 SPATA24 UBE2O TSPAN18 CAPN5 TCF23 ADAMTS9 MYH1 UQCRC1 KLF9 NDRG1 WNT3A MMP25 DEFB114 RHEB FCHO1 GPX2 HSPA2 RHPN2 KCNE2 RFLNA PLA1A TMEM37 PCP4L1 CXCL2 CFAP91 DNAJB13 MNS1 MEDAG HEY1 PSMB1 SERPINB2 IGFBP3 THEM5 SELE TMEM121B TENT5B KRT13 SPRR1A RPL27A PLSCR2 ELOB SPINT2 CST3 LCE1F CD52 DAPK3 STK36 ELN NPC2 GPC1 RPS8 QSOX1 GPR176 FCRLA CCK CLIC6 EFHC1 MORN5 HERPUD1 CFAP70 CD3D SGK1 COL1A1 OAS2 RBP4 SYT5 GALNT6 SMIM3 HHIP MEOX1 PRPSAP1 KPRP MAT1A TMEM200B ACER3 IPO4 PITPNA PCYT1A IFIT3 EHBP1L1 LST1 CTSH AQP5 ACOX2 CD248 HTR2B SPRR3 ALOX12 KANK4 LGALSL CD79A TCN1 GLIPR1 TMBIM1 PTGS1 CDH16 ARG1 UNC79 SLC2A1 RPS18 SOCS3 ATP1B2 LY86 REM2 AOC1 NCOA6 GCLC SLURP1 SIRT3 CEMIP2 HYAL2 KLF15 F2RL2 DAP CXCL9 ADAMTS2 STAT2 GPX3 ARMCX1 DYNLT3 C1QTNF7 DUSP6 SYP RPL14 CHAC1 CXCR4 TBX4 VHL SNCG UNC5B LYPD2 S100A11 WFDC5 LRAT TLCD3A FSTL4 ZRANB3 NOS3 HSPA1L WFDC2 MYCBPAP ACKR3 LYPD3 KRT19 FABP4 PRSS22 AGTRAP RPL36 TSPAN12 PA2G4 SKP1 MFAP2 ACTN3 TCEAL5 CYP2E1 PITPNC1 RPL24 SP5 IGSF3 CLIC1 PPP1R27 PODXL KYNU STMND1 SH3GL1 ADAMTS15 MSC RPL35A CKMT2 ALB WDR6 GTPBP6 PPBP MAGED2 LUM GJA1 SBDS SELENOK PIK3IP1 ENPP5 RGS2 TNNT3 BOK FAM107A EPHX1 KCNA2 TPBG VEGFC BTLA XTBD1 ALOXE3 LCE3B SUMO1 SH3BGRL S100A7A ANKRD23 PID1 DYNLT2B ALPL PLIN4 TSPAN13 BRI3 SERPINB11 TGM2 ENO4 DDAH1 KIF23 JAG2 ART4 NEK5 DBI CITED4 PHLDA1 TMCO1 H2AZ2 NRGN RASL12 CD6 GNAZ H4C3 UCP2 TATDN2 SLIT3 CTLA4 PERP LGALS4 CPNE2 PMVK PRICKLE1 GP9 PBK CTSK MLYCD IL1B ADAMTSL2 FRRS1 ITGA8 VAMP8 PIGR DMKN RPS6 BCL6B UPP1 PLAT BST1 RIN1 CD163L1 PXDC1 OASL CFAP57 ATP2A1 OLFML2B CD72 MYH4 SLC25A1 PSTPIP1 S100A4 EPHX3 KCNH3 CXCR6 RPS15A POLR2L MYBPHL SMAD6 PVR DDIT4 UBA6 RNASE4 AURKB PDZK1IP1 SEMA7A RPL21 PPP1CB SLC25A25 PAMR1 SNCA SELP PLAUR BCAS1 DRAM1 HPCAL4 TEKT1 SELENOP NCKAP1 GPR87 LRATD2 RASSF1 FGF1 THBD CIDEA H2AC12 IFITM2 SMARCA4 TPPP3 ANGPTL4 TNFSF10 DDX21 PINLYP CASP14 PRDX1 LHFPL6 SPAG11B FBP1 FBXO36 RPL11 CHCHD6 RPS20 PRMT8 CCL24 GLIPR2 ARL3 GP1BB CIRBP ADARB1 IL3RA SCARA3 SFTPD DSP NAE1 CSRNP1 SRM CLTB HMGN1 NAT8 CXCL13 MYF5 MDH1B AZGP1 LRRC14B PRR5L G0S2 ATP5F1B ALAS2 LCE1D PKM RPL27 MPST CACNG1 BEST1 TMEM45B LAD1 ODC1 TAGLN LAT RETN CCR6 EMILIN2 JUNB LRRC58 RPL35 HCST CALHM6 TRIM72 RNASE1 PRKRA TRIL NR1D1 ENC1 H2AC6 STK10 ATF4 DDC PEBP1 ICAM1 H1-10 CD36 RIPK3 LRG1 TSPOAP1 MUSTN1 EHD4 ATP2B1 LOXL1 SLC5A1 ZMAT1 H2AC7 IL7R TMSB10 ASNS VIT IL4I1 NR1D2 KLRG2 GP6 MCAM TNNC2 NEDD8 PSAP POLN CHAD APH1B EDNRB HVCN1 GLDC PPP1R9A NR2F1 NHLRC4 MFAP5 KLHL41 CALML3 FAM25C LPXN SFRP1 PTPN1 LDAF1 S1PR1 HINT1 CCDC80 DYNLRB2 PPA1 MT-ND4L S100A8 TTC29 TBXA2R COX6C ADGRL4 CKM RPS23 A4GALT DHH TGM3 FZD2 RAB5A LIMCH1 TMEM252 OXCT1 PSCA SLC10A6 CD300LD CD9 OGN RPS14 KASH5 HAMP KIF22 CTPS1 H2AC11 KIF21A RPL17 HTRA4 KTI12 SCUBE2 CBX7 FBN1 AEBP1 PPID ACTR3 NPW CCL5 SLCO2A1 TMEM204 VCL LPAR4 ARHGDIB STX1A LIMK1 CNFN BMAL1 CD274 IDH1 EFEMP2 CREB3L3 RDM1 MYL4 DENND2A ACTB SASH3 POU2F2 EGR2 CHTF18 TSC22D3 SAMD5 NIPA1 ITPRIPL2 SEMA3C C2 PRELP GBX2 DRC11 FCMR ADRB1 SLC44A3 ADAMTSL4 CAPSL RNF213 LTB DCBLD1 DPEP1 PDGFRB KLF2 ALDH3A1 GCH1 GARNL3 COL18A1 ALDH3B1 RPL6 E2F4 CFL1 PPIC ALG14 EVPL COX7A2L IFITM3 PYGM HADHA TOMM20 CNR2 HSBP1 LCP1 CSF2RA PLEK ACO2 SMPX STS LAPTM4A CAV1 H2BC13 ACOT7 LOXL4 ZFYVE16 CXCR1 MMP3 ATP5F1A RPLP1 VSNL1 CDA CASP1 MYOZ1 CPEB1 DIRAS2 KRT80 LAMC1 SH3BGRL3 CCNG2 NRIP3 GPRC5A FSTL3 ADIG ID1 SLC2A3 CHST12 IRX1 RIN3 CRACR2B EGR1 FZD7 FGF7 DCXR ADA GAL TTYH3 CLK1 NIBAN1 FSCN1 GP5 KLK8 HMOX1 UQCRH RGS18 FABP3 LRRC36 ASS1 CCNA1 FKBP1A PLAC8 MMP9 LCK ABHD5 TOMM6 CXCL17 RPL12 ADAMDEC1 GUCY1A1 THY1 KDELR3 UCK2 MCUB NFKBIB RTKN2 RSAD2 GABRR2 SLC27A1 ABCC3 DGAT2 ACOD1 CD3G BIRC5 SMPD3 UBE2L6 RHOC CAPNS2 CD2 TNFRSF12A DNASE1L3 MSLN CCDC86 CASP4 THBS1 P4HB ATP2A3 EVL PLA2G7 ANKRD37 RPL7 CFD COX6A1 OLFML1 UBD ESM1 NDE1 ETV5 POU2AF1 ANPEP EDN1 FGG ITGB4 ATP5MC3 PDE5A COX7A1 REG3G IDE TSNAXIP1 RYBP DPT MALT1 SPOCK2 ITGB3 ADM SERPINB12 PPY DCTN1 LAMA5 SPRY4 ADGRE1 CLEC12B TCF19 VSTM4 TPM2 HP CHPF PAIP2 CALML4 GPT ADCY4 TUBA1A KLK10 FLG RAC3 RGS10 CFAP263 SDC2 FCER1G TLR7 RPS12 AMPD1 ATP5F1E GSN NOP10 APOC1 SRPX2 COPS9 EVA1B HSPA8 JCHAIN GATA3 CLDN3 RPS9 CCNO CLIC4 ITGB5 ADAP2 CIMAP3 CIMAP1B CXCR5 PDK4 RPL4 TUBB6 GMPR SERP1 NKD2 COL5A1 HSD17B7 CCL8 RPL36AL MYL2 SPP1 LGALS3BP GUCY1B1 RRAS2 SELL SIM2 SPON2 LRRN1 RPL28 KRT4 CRIP2 SH2D3C RAMP3 GMDS ATF5 ATP5PF ACKR5 ATP5MK CCN2 DYDC2 MFSD2B TMEM86A VIM ASPRV1 CCL4 SRGN ENHO SNRPG MYRIP LIPF PCDHA7 RPS24 LRRC8C IFFO2 NR4A1 WNT7A RPTN AQP1 EIF4A2 NUDT3 PHEX H1-2 HPGD MMP14 CDSN BHLHE40 GOT1L1 H4C9 PPM1G AGRP ASAH1 CCL2 MB SERPINA9 APOE MX2 MSN LEFTY1 PHLDB2 TFRC NDN LTC4S ISG20 PACRG NOP9 GNB2 TFF2 MET VEGFD AGER CTSC LPCAT1 TMEM256 PCDH17 CDHR3 TSKU LCN2 CITED2 LPL C3 PRKAR1B FKBP5 FERMT1 MPL NCALD CCL11 PDIA2 ZYX CASKIN2 KIF1A MARCO LCE1C CH25H DPYSL3 TMPRSS11A CCKAR ENPP4 SLC3A2 UBE2H ANTXR1 CDKN1C IFT81 CLHC1 SLC6A4 SSPN METRN GOLGA4 COX5A SLC7A10 CSRP3 PRTN3 MMRN2 NFKB2 ITIH4 ERRFI1 DUSP1 PTPN12 AK1 TNFRSF13C COL3A1 SNX17 CD74 TIAM1 ATP5ME GYPC RBFA GRIA1 PPIA TSPAN9 ADIPOQ RPL19 CDC42EP4 FEZ1 PSMB9 KRT25 BNIP3 KRT78 RPLP2 PCDH1 CHST2 SAA1 MRGPRF GYPA GNG11 SLC36A2 BPNT2 EEF1B2 F5 LGI3 HOGA1 MGST1 PAICS CLEC4D NME5 SLC6A2 DBP PLIN2 CTSZ HELZ2 SLC38A5 NPM1 CBR3 SHROOM1 FOXC1 FOSB TMEM82 KLHL40 ATF3 PDLIM3 PCOLCE FAM78A HPCAL1 PDIA5 HSD11B1 KRT15 MZB1 TAP2 MYF6 COL14A1 RPL18 ELFN1 RPL36A LPAR1 CAV2 RPL13 EEF1A2 UCHL1 MYH8 PRG2 RPS29 PTGES CCL3 KRT18 IGFBP2 ENPEP CDK19 CLEC1B PTGES3 CSRP1 RPL3L ILDR2 WFDC1 PLA2G4F PCOLCE2 VSIG4 COL4A3 CPXM1 USP18 COL17A1 LYPLA2 MAFF SLC27A6 MYZAP NR2F6 COL4A2 RGS11 FPR2 RPS21 SLPI MDK CLEC7A TYROBP ACER2 CTTNBP2NL CLIP4 PLEKHD1 SERINC3 PGAM2 LRRC46 PTTG1IP SLN RPL8 PDE1B SULT1A1 ATP1A2 SUMO2 EMP2 FOS NFE2 LGI2 NPPB FJX1 FXYD4 AKNA LCE3C RIIAD1 LMO7 RYR1 EFNA1 ARL5A PHLDA2 HMGCS2 SOD1 IFITM1 LTF RAB32 B3GNT3 NPDC1 FOLR2 RPS26 PPP1CA EFNB1 KRT23 TNFRSF11B ISG15 NES GJA4 ARHGDIA SERPINH1 CCDC3 SRPX HNRNPA3 RSPH1 TGFB3 AK8 PRX CMA1 NDNF LYVE1 SCHIP1 CTSD MEOX2 NDUFB5 FAM180A SFTPA1 MDH2 TTC8 RASL11A S100A9 SMTNL1 FAM216B C1QTNF2 GRP EIF2AK2 ZBTB16 CCL17 INHBA ITGA6 PLPP1 SLC2A6 ERICH2 NLRC5 ITGA2B SLC2A4 ZXDA ATP6V1F ALDH1A1 SAT1 RAPGEF3 RPL18A SNX2 GRM4 SPTB CARD9 ENKUR RPL9 PET100 MBOAT2 TALDO1 SCN7A ITGA5 RPS27L POF1B ATP11A STT3B ELOVL4 FOXQ1 CPE TMEM176B OCIAD2 FBLN1 SLC4A1 CXCL1 SPRR1B COL4A4 VPREB3 MYL3 FMO1 MOCOS CDS1 SESN1 SELENBP1 GRAP TREML1 ENG PRKG2 CTSS CFAP52 BMI1 PTMA ACKR1 TNNI2 BCL2L1 ME1 HAS2 FXYD6 TSPAN11 BMP4 TSC22D1 ITM2A CFP EEF1AKMT1 MAMDC2 CCM2L LRRC17 HTRA3 CFAP58 MYL1 RTN2 GBP3 BEX2 ALDOA PF4 VAT1 RPRM BPIFA2 EFHD1 EPHA2 LMCD1 HIGD1B PI16 GPX8 COL6A2 FAM81A RHOJ CAPN6 SEC61G AARD NDUFA6 FAM167A ADCY2 ACE NPTN CNP HACD4 RPL10 EEF1G TINAGL1 CCNB1 TNF NCCRP1 RPS27A TEAD2 RAC1 KLRD1 NKG7 IL12A FOXF1 COL4A5 ZMYND10 DTX1 ADAMTS4 AHSP VDAC2 ANXA1 CD79B GPR18 NEU2 PLAU GAPDH ACKR2 RSPH9 SCD5 H3-3A TSSK1B COL4A1 ITGB2 CMBL KLK14 SDK1 INSL6 MMP10 TIE1 SIRT1 RERG DNAAF3 PIWIL2 GSTA2 LILRB4 MYL11 ZBTB7C CPM HSPB6 STMN1 CNN2 PODN KRT5 SLC43A3 RPS11 H4C1 CEACAM19 GADD45G

Column: 41598_2019_42485_MOESM3_ESM.xlsx-Table_S5_xlsx-Unnamed_11
Caption: (http://www.informatics.jax.org/downloads/reports/index.html). More detailed information on these homologous genes can be found in Supplementary Dataset **3**  Dataset 2
Genes (933): SRRM2 NREP GAPDH CXCL3 IGFBP5 TRIM28 CRLF1 MMADHC EEF1A1 DBP DDX5 EIF3D SDHB ACTC1 DEK MDH2 CCNI ITPR1 SLC15A2 NFIX TAGLN PACSIN3 NDUFA3 SOCS3 WNK1 CYCS HNRNPA2B1 APOD APEX1 SYNPO2 NDUFA11 ATP5MK PSMC3 ARFGEF1 PSMD14 PSMA5 RPL41 ITM2B RELA BUD31 MYOM2 PPTC7 NDUFS7 HTRA1 NDUFS6 CACNG1 DNAJB9 RPL39 KRT1 RYR1 TPT1 MYLIP CHMP2A U2AF2 RHOQ SP1 TALDO1 SELENOP GSK3A RPL13A PSMB3 GHITM PPP2R5A CFDP1 CTSD HNRNPH1 UQCR11 UBXN2A BIRC3 POLR2C SELENOW ITGB1BP2 S100A16 FHL1 PFKM COPS3 SASH1 TCP11L2 ATP5PO SPOP MRPL20 VBP1 GNAS RSRP1 ADAMTS1 CRISPLD2 NDUFA6 KDM6B KLF2 NDUFA13 SAMM50 CHAD VDAC1 ACTB WDR3 FXYD1 LY6S NDUFC1 CARD10 USO1 HSPA1A MFGE8 YBX3 KRT5 HARS1 STT3B UQCRB MYOZ1 AIMP2 POLR2L MYH1 DVL1 ATP5MC1 EMP1 HDGF PTGS2 GADD45B CHRNB1 CMYA5 RPL3 PPM1B RNF217 SULF1 NFKBIZ PHLDA3 ACOT9 BANF1 OLFML3 BRD2 PSMC4 ACKR3 BSG PLPP3 TIMP1 RBMS3 MCL1 HSP90AA1 SMOX PPAN ATP5F1E NNT SPARCL1 MLYCD GYS1 RNF10 COQ10A SPRYD7 GTF2F1 MPC2 RPL8 SH3GLB1 CAPZB PSMA3 SLC3A2 ADIPOQ CCT7 C3 CD9 UQCRC1 C1QBP ARPC2 RPL37A SYTL2 ZFP36L1 KRT10 ACADVL NDUFB3 DYNLL2 MRPS24 ETFA PHKG1 NFE2L1 DPF2 MAP1LC3B MTCH1 MLF1 RPL24 RNF130 ZFAND5 RPS14 TNNT3 SDF2 TIMM17A USP54 RRAGC RPS9 ARL3 FCF1 ARID5B TAF10 KRT77 THAP12 VEGFB ITGB5 RELL1 AMD1 UQCRC2 SH3BGR BIN1 SCPEP1 SLC10A6 TNIP1 RBBP7 ELOB CD74 MAP1LC3A ODC1 SPTAN1 COP1 CAPN3 EIF3F MYL6 NR4A3 COX6C INMT SNRPN HINT1 TIMM10 BMS1 SPRY1 S100A4 TRIM35 PHKA1 MAFK CLIC4 HSD11B1 RPS11 CCN2 CHCHD10 MPZ TUBA1B ANXA11 JPH2 SMARCD3 HRC TMEM126A TFRC BAG1 TMBIM1 RPS18 TMED9 MMP2 NDUFA1 RCN3 SAV1 RPL7A ACADM CHRAC1 SQSTM1 ROMO1 RPL36AL SNRPG LAPTM4A VDAC2 CIB2 EMC3 CALM2 TRIB1 ANXA1 INTS6 APOE SLC43A3 EGR1 GYG1 RPL19 BTG1 RPL28 MSRB1 NDUFA12 SREBF1 BEX1 ANP32B CEBPB RPL10A CNPY4 EEF1A2 KLF9 RPS25 CPT1B COX5B LPL STRN3 ACTA2 ICAM1 B2M PPID ITIH5 NEK7 NR4A1 COA3 GFPT2 ENO3 HMGN1 COPS8 PRNP EPRS1 CEP20 NHP2 MYL9 PPA1 RPL38 GDNF MYL12A RPS27A PSMD12 PLIN4 CD44 MACROD1 PPP4R2 TCP1 MYH7 ABLIM1 CCNL1 CLU LRRC58 NPEPL1 GLTP RPL23 MYOT ACACB CDKN1C RPA1 EIF4A3 BGN PMP22 AAMP ITM2C RPL26 CALM1 CLPTM1L MYL11 EIF4G2 PHPT1 RPL21 SLC38A2 PRXL2B MICOS10 YARS1 SRSF6 TSC22D1 PAM16 OAT HPRT1 VTI1B PFN2 ECI1 TAB2 RPS4X CSRP3 SERPINE1 ATP2B1 HELZ2 UBR3 SLC41A3 PTP4A2 RPS10 EEF1B2 NOP10 MRPL30 SCD UQCRFS1 MLF2 RBM8A LMOD2 RPL14 NDUFB10 SLC2A4 TGFBI ATL2 COX6A2 PTP4A3 COL6A3 CS LMNA NDUFA7 RPL7 NDUFB11 S100A6 MRPS18C PARK7 NDUFB4 PGD PSENEN BMP4 ELP5 CHRDL2 RAB11B PSMA2 EEF2 PROCR RAC1 S100A11 RPS2 TACC2 NDUFC2 SHISA5 RAB12 PLAT IRS2 KTN1 PSMD6 TNNT1 MB KRTDAP KAT2B TNNC2 COPS5 TXNIP TMBIM6 MID1IP1 FAU RPS24 RPS20 FLNB PPP1R15A MYOZ2 CSTB TSPAN7 NDFIP1 TNFAIP2 RAB6A CLINT1 NDUFB5 SMYD2 EXOSC7 COL3A1 FGL2 NDUFV1 PNP ATF1 SRXN1 MYD88 P4HB PABPN1 CTU2 SGK1 FOSB CAPZA2 CXCL5 BPGM FAM174A MYLK2 LARP4B TGFBR3 PPIC CD36 CDC34 MAP7D1 RWDD1 DMKN SCN1B TMEM51 CCT5 POPDC3 PFKFB3 RRP15 GPD1 NHERF1 AKR1A1 DCAF13 CTSS PPP3CA CNDP2 NDUFA9 NUDT4 RPL10 CST3 SLC37A4 PDCD5 FNDC3B ISCU ID2 PABPC1 STK40 JMJD1C PTMA OAZ1 PNRC1 SDHA CSDE1 YTHDC1 CCNG2 TRIP10 MMP3 WDR74 HIPK3 HSPA9 NT5DC3 GOT2 ACTN2 ATP6V1F ESR1 RPS15 NDUFB7 NSFL1C RPL18A ETFB GPX4 INPP5J GAS6 TARS1 ATP2A1 RAB5A CACNG6 SUMO2 GAS1 CALR PSMB5 H2AZ1 TAC1 CHODL SDC4 SRP19 GSN ACYP2 MEF2C ITGBL1 UBL3 NDRG2 PIGQ GOLGA4 RPL3L SLC25A28 BNIP3 TIMM23 ATP5PF NIFK INSIG2 ZBTB16 EIF5 PHB1 TCEAL9 ATP5PD ATP2A2 RPS29 CD164 HSP90AB1 RHEB PIGP YIPF7 ZSWIM6 NEK9 GADD45G UBE2L3 SLC25A4 NUDT3 PDE4B CASQ1 PSMA4 RPL27A PLAAT1 CCT2 CEBPD ASB8 SUCLG1 DPEP1 DCN IPO7 MDH1 NME1 ARL6IP5 TNMD MYL1 EIF6 NDUFS1 RPL6 PTOV1 RIPK1 CCN1 RPL36 PLIN2 CNEP1R1 PKIG RAN TMA7 HSPA1B JUND CCT6A MKNK2 PDLIM3 PSMA7 COX7A1 NPM1 TMEM38A TOP1 STARD10 SUB1 SRM CDIPT ATP5MF SNRPB ACAA2 TGM2 LGALS3 PLEKHB1 PHB2 PHF5A TPM1 MYH4 RGCC COX7A2L PPP2CA RNF187 PNPLA2 MYL2 NDUFA2 NUP62 MYL3 GRWD1 NDUFB9 TPRG1L CAV1 IDH2 RPL23A CNN3 EIF3E TMED2 BHLHE40 DDX3X CKM COX7A2 ME1 PVALB KGD4 RHOJ ATP5MC3 UQCC2 ZBTB20 NDUFB6 SRP14 RPS23 CKMT2 CFL2 GCSH PGAM2 RPS8 FBXO11 SPARC SERPING1 OGDH EGR3 ACTG1 MAK16 PPP1CA PCBP1 PACSIN2 GPD2 SLC39A14 FRMD6 CXCL2 TMEM147 CDK2AP1 RTN4 C4B HEXIM1 CTBP1 VPS37C PTMS RPL5 GNL2 PPIB COMP ENO1 MEGF10 PSMC2 HSPA5 U2AF1 THBS4 SMYD1 RPL35 DDX17 PLCL2 MAP2K6 HSPE1 RASD2 COQ8A HSPA8 PGM2 RARRES2 OSMR POSTN RPLP2 NOCT NDUFS3 PGK1 GSTP1 PRKACA ATP5F1C HK2 MTFP1 SLAIN2 AQP1 KCNA7 UBR5 RETREG1 MAT2A RPL31 PRG4 FTH1 RPL12 RPL11 NDUFS8 PSME4 PAIP2 ADIPOR1 DUSP1 PSMD8 EIF1 ATP5F1B KCMF1 PPP1R3C RPL34 SLC25A11 GBP2 PSMB6 EGLN1 CCDC3 SLC25A5 ATAD3A YBX1 NME2 PPIA F2R FOS ASB5 ACTN4 PRPF19 H1-2 FITM1 TMSB4X PKM UQCC3 CHAC1 CPSF1 RPL4 S100A1 TECR IL33 RPL36A PTPN2 TRDN IDH3A TUBA8 ATP6V0C TIMM13 HOXD8 SERP1 TIPARP HSPB8 NAXD RACK1 MPC1 SAP30L COL6A1 PXDC1 MORF4L2 RAB2A PPM1A S1PR3 USP47 SSR3 PEBP1 HNRNPF RPS28 ERO1A UQCR10 PRELP UBXN1 MID1 TPM2 ANKRD2 SLC16A3 CCT4 RPL18 RHOB GAR1 UBE2D1 ACTN3 RPL32 ALDH1A1 SAMD4A SF1 LGALS1 PSMB4 RPN1 SYPL2 RPLP1 RPS7 COX6B1 POLR2I MGST1 MBNL1 RIOK3 NFKBIA INPP5A S100A8 H3-3A MGP CUL3 HACD1 PICALM OAZ2 LPIN1 UBC ZBED5 RPL13 NIP7 NDUFA5 MGAT4B SAR1B FAP CBFB MYOM1 SMPX CHCHD1 LSM3 RRAD CCL8 VIM TUBA1A COX5A DHX15 EMD ESD GRINA IGF2BP2 EPDR1 RPS26 NACA CFD ANGPTL4 CTDSP1 GMPR NDUFV2 SLIRP TCAP HSPB1 MYO18A RPL27 PDLIM4 RAP1B EIF3G RTN2 GPX3 RBM3 HSPB2 IFITM3 UQCRH CD99 NARS1 DNAJC21 CCNG1 DRAP1 SNX3 CRYAB PINK1 COL1A1 CEBPA DNAJB4 ALDOA PLA2G12A ETFDH SNRPE IDH3G NNMT TNFRSF12A ART1 PDHA1 PSMD2 PDK4 ITM2A MYADM UBE2D3 FMOD GOT1 RPL35A FCGRT ATP5F1D CYC1 GPCPD1 GRSF1 FASN NGDN WSB1 SARAF XBP1 PLPP7 WSB2 PSMA6 VDAC3 NEDD8 CHCHD2 COL1A2 TTN UGP2 PPP3CB ATF3 IL6 SERPINF1 KLF4 MVP RANBP1 LAMP1 ARPC5L CRIP1 CCNYL1 CCDC142 RPLP0 TPI1 ANKRD40 ADIPOR2 HSPD1 BTBD1 MRPS7 SNRPD2 WFS1 SDHC SNTA1 LDHA FAF1 RMND5A HAX1 G0S2 TLE5 PYGM ISCA1 MAGOH TFPI2 HECTD1 ATP5F1A GNL3 ACTA1 HADH
